Gene lists read by software from the paper's tables and supplementary files (Rummagene). Names were converted to human gene symbols, whatever the organism studied; row order is not kept.

Genes (1755): AAAS, AACS, ABCB1, ABCB10, ABCB9, ABCC5, ABCC6, ABCD1, ABHD14A, ABHD14B, ABHD17A, ABLIM1, ABLIM3, ACAD9, ACOT7, ACP6, ACTBL2, ACTG1, ACTL8, ACTR1A, ADAM20, ADAM21, ADAT1, ADAT3, ADCK1, ADCK2, ADD1, ADGRG5, ADI1, ADISSP, ADORA1, ADPGK, ADRM1, ADSL, AEN, AFG3L2, AFMID, AGBL4, AGBL5, AGK, AGPAT3, AGPAT4, AGTRAP, AHNAK2, AIMP2, AKIP1, AKR1B1, AKR1B10, AKR1B15, AKR1C1, AKT1S1, ALDH16A1, ALDH1B1, ALDH3A1, ALDH3B1, ALDH8A1, ALG1, ALG10, ALG12, ALG1L2, ALKBH1, ALKBH6, ALX1, ALYREF, AMBP, AMDHD2, ANAPC15, ANAPC2, ANGEL2, ANKDD1A, ANKLE2, ANKRD13B, ANKRD33B, ANO7, ANXA6, AOPEP, AP1B1, AP1M1, AP2A2, AP2B1, AP3M1, AP5B1, APBA1, APEH, APEX1, APEX2, APH1A, API5, APOBEC3C, APOBEC3F, APOBEC3G, APOBEC3H, APOLD1, ARFGAP2, ARFRP1, ARHGAP10, ARHGAP11A, ARHGAP33, ARHGDIA, ARHGEF1, ARHGEF11, ARHGEF19, ARHGEF2, ARHGEF26, ARHGEF39, ARID1A, ARL17B, ARL3, ARL6IP4, ARMC6, ARPC2, ARPC4, ARPP19, ASF1B, ASL, ASPNAT, ASTN2, ATF5, ATF6B, ATN1, ATP13A2, ATP5F1A, ATP5F1B, ATP5F1E, ATP5MC1, ATP5MF, ATP6V0B, ATP6V0D1, ATP6V1E2, ATPAF2, ATRAID, ATRIP, ATXN10, AUNIP, AURKA, AURKB, AVEN, AXIN2, AZIN2, B3GNT4, B4GALNT1, B9D1, BAD, BAG5, BAG6, BAIAP2, BANF1, BAZ1B, BBS1, BCCIP, BCKDK, BCL7C, BDH1, BDKRB1, BIRC5, BLCAP, BLM, BLOC1S1, BMP1, BMP4, BOK, BOLA2B, BORCS8, BPNT2, BRCA1, BRCC3, BRME1, BRMS1, BRPF1, BSG, BSN, BSPRY, BTBD2, BUB1B, C10orf95, C12orf43, C19orf25, C1QTNF12, C1QTNF3, C1S, C1orf159, C1orf162, C1orf167, C1orf74, C21orf58, C22orf39, C3orf80, C5orf34, C6orf141, C7orf25, C8orf33, CA2, CALB2, CALHM2, CALM3, CAMK1, CAMK2N2, CANT1, CAPN1, CAPN15, CAPN3, CAPNS1, CAPNS2, CAPZA1, CASD1, CATSPER3, CAVIN3, CBLN3, CBX5, CBX8, CC2D1B, CCAR2, CCDC15, CCDC157, CCDC167, CCDC34, CCDC71, CCNA2, CCNB1, CCND3, CCNE2, CCNF, CCR5, CCT5, CCT7, CD244, CD2BP2, CD300A, CD320, CD86, CDC14B, CDC20, CDC25A, CDC25C, CDC42BPG, CDC45, CDCA3, CDCA4, CDCA5, CDCA7, CDCA8, CDHR5, CDK2, CDK4, CDK5, CDK5RAP1, CDK5RAP2, CDKN2A, CDKN2C, CDKN3, CDT1, CENPA, CENPB, CENPK, CENPM, CENPN, CENPO, CENPP, CEP128, CEP162, CEP76, CERK, CES1, CETN2, CFAP119, CFAP43, CFAP53, CFAP58, CFAP74, CFL1, CHAC1, CHAC2, CHAF1A, CHAF1B, CHCHD10, CHD4, CHDH, CHLSN, CHMP4C, CHMP6, CHRAC1, CHRFAM7A, CHRNA3, CHST10, CHST3, CHTF8, CIAPIN1, CIMIP2B, CIMIP2C, CIRBP, CIZ1, CKAP2L, CLBA1, CLDN2, CLIC1, CLIC5, CLIP3, CLN6, CLPP, CLPTM1, CLTB, CMTM3, CNOT7, CNPPD1, CNPY3, CNPY4, COA3, COG4, COG8, COL12A1, COL20A1, COL4A1, COLGALT1, COMMD4, COMMD9, COMT, COPE, COPS7A, COPS8, COQ4, COQ6, COQ8B, CORO1A, CORO1B, COX10, COX15, COX8A, CPNE2, CPSF6, CPT2, CPTP, CSK, CSNK2B, CSRP1, CSTF2, CSTPP1, CTAGE4, CTCF, CTDNEP1, CTDP1, CTNNBIP1, CTPS1, CTPS2, CTSA, CTSZ, CUEDC1, CUEDC2, CUL1, CXCR3, CYB561A3, CYB561D2, CYB5D2, CYB5R2, CYB5R5, CYFIP2, CYP2S1, CYREN, DAB2IP, DAG1, DBNL, DCAF15, DCAF8, DCAKD, DCBLD2, DCLRE1A, DCLRE1B, DCTD, DCTN1, DCTN3, DCTPP1, DCXR, DDB2, DDIAS, DDX11, DDX39B, DDX49, DDX54, DEDD, DELE1, DENND2B, DENND3, DEPDC5, DFFB, DGCR6L, DGCR8, DGKG, DHFR, DHRS11, DHRS13, DHRS3, DHRS4, DHRSX, DHX8, DIDO1, DIS3L, DLEC1, DLST, DMAC1, DMAP1, DMKN, DNAAF19, DNAAF2, DNAH17, DNAI2, DNAJB12, DNAJB6, DNAJC17, DNAJC19, DNAJC30, DNASE1, DNHD1, DNPEP, DOHH, DOK3, DOLPP1, DPF1, DPM2, DPP3, DRC8, DRG1, DSCC1, DST, DTD2, DTL, DTYMK, DUS2, DUSP19, DVL2, DYNC2I2, E2F1, E2F2, E2F4, ECH1, EEF2KMT, EEFSEC, EEPD1, EFCC1, EFNA4, EGLN2, EHBP1, EI24, EIF3G, EIF4G1, EIF4G2, EIF5A, EIF6, ELK1, ELMOD3, ELOF1, ELP6, EMC10, EMC3, EMC9, EMG1, EMID1, EML1, EML3, EMP3, ENHO, ENSA, EPHX1, ERAL1, ERCC3, ERI3, ERVMER34-1, ESCO2, ESD, ESPL1, ESPNL, ESR1, ESRRA, ETF1, ETV4, EWSR1, EXO1, EXOC3L4, EXOSC2, EXOSC4, EXOSC5, F8A1, F8A2, FAABTP, FAAH, FAAP100, FADS2, FAH, FAHD1, FAIM, FAM111B, FAM151A, FAM186B, FAM193A, FAM25C, FAM50B, FAM86B2, FANCA, FANCD2, FANCG, FARS2, FARSA, FARSB, FAS, FBLN2, FBXL8, FBXO28, FBXO44, FBXW2, FBXW9, FDX2, FEM1A, FEN1, FGFBP3, FGFRL1, FH, FIBP, FIRRM, FIS1, FIZ1, FJX1, FKBP1A, FKBP4, FKBPL, FLAD1, FLOT2, FN3KRP, FNTB, FOXA1, FOXM1, FOXP4, FOXQ1, FOXRED1, FOXRED2, FPGS, FRZB, FTCDNL1, FTHL17, FUBP1, FUCA2, FUOM, FXN, FXR2, FXYD4, FZR1, G6PC3, G6PD, GABPB2, GALE, GAMT, GATB, GATC, GATD3, GBA1, GBP2, GBP5, GDF11, GDF5, GEM, GEMIN4, GEMIN7, GET3, GFER, GFUS, GHRHR, GINS1, GINS2, GINS3, GLB1L, GLB1L2, GLYCTK, GLYR1, GMNN, GMPPA, GMPPB, GNA11, GNAS, GNB2, GOLM1, GPAA1, GPAT2, GPATCH3, GPATCH4, GPD1, GPER1, GPN1, GPR137, GPR160, GPR179, GPR19, GPR63, GPRIN1, GPRIN2, GPS1, GPS2, GPSM1, GREB1, GRWD1, GSTM2, GTF3C1, GTF3C2, GTF3C6, GTSE1, GYS1, H1-3, H2AC1, H2AC11, H2AC13, H2AC14, H2AC15, H2AC17, H2AC19, H2AC25, H2AC4, H2AC6, H2AC7, H2AC8, H2AX, H2BC11, H2BC12, H2BC21, H2BC26, H3C10, H3C12, H3C13, H3C15, H3C2, H3C4, H3C7, H3C8, H4C1, H4C13, H4C15, H4C16, H4C2, H4C3, H4C4, H4C8, HASPIN, HAUS7, HDDC2, HDGF, HDHD3, HDHD5, HES6, HGH1, HINT2, HIRIP3, HM13, HMBOX1, HMGA1, HMGB3, HMGN2, HNRNPA2B1, HNRNPA3, HNRNPAB, HNRNPD, HNRNPLL, HNRNPM, HNRNPUL1, HOGA1, HOMEZ, HOXB2, HOXB8, HR, HRAS, HROB, HS1BP3, HSD17B10, HSP90AB1, HSPA8, HSPB1, HSPBP1, HSPE1, HTR1D, HYLS1, ICAM3, ICMT, IDH3A, IDH3B, IDH3G, IFIT3, IFITM1, IFITM10, IFNE, IFT122, IFT46, IFT56, IGF2, IGFLR1, IL22RA1, ILF2, ILF3, ILK, IMPA2, INF2, INIP, INKA2, INMT, INPP4B, INTS11, INTS15, INTS4, INTS5, IPO4, IQANK1, IRF3, ISG20L2, ITFG2, ITGAX, ITGB1BP1, ITPA, IVD, JADE2, JOSD2, JTB, KANK1, KANSL2, KAT7, KBTBD4, KBTBD8, KCNB1, KCNK13, KCNN3, KCTD15, KCTD17, KDF1, KDM4D, KDM8, KEAP1, KHDC1, KHDRBS1, KHK, KHSRP, KIAA0040, KIAA0319, KIAA0930, KIF11, KIF20B, KIF22, KIF23, KIF24, KIF2C, KIF3B, KIF4A, KIFBP, KIFC1, KISS1R, KLHDC3, KLHDC9, KLK6, KRCC1, KRT6A, KRT79, KRT8, KRT83, KRTAP19-5, KRTAP9-1, KRTAP9-6, L3MBTL2, LAMTOR1, LARS2, LBX2, LCMT2, LDHB, LDHC, LDLRAP1, LEKR1, LENG8, LETM2, LFNG, LGALS2, LGR6, LHPP, LIAT1, LIG3, LIN52, LIPT2, LMNB1, LMX1B, LONRF2, LRG1, LRPPRC, LRR1, LRRC41, LRRC61, LRRC8B, LRRIQ3, LRRK1, LRTOMT, LSM2, LSM4, LTAP1, LUZP1, LY6E, LYPLA2, M1AP, MACROD2, MACROH2A1, MACROH2A2, MAD2L1, MAEA, MAF1, MAGEA1, MAGEA12, MAGEA2B, MAGEA4, MAML3, MANEAL, MANSC4, MAP1A, MAP3K9, MAP4, MAP7D1, MAP7D3, MAPK12, MAPK13, MAPK3, MAPK8IP2, MAPKAPK3, MARCKSL1, MARVELD3, MAT2A, MAX, MAZ, MBLAC1, MBTPS2, MCM10, MCM2, MCM3, MCM5, MCM6, MCM7, MCOLN1, MCOLN3, MCRS1, MDFIC, ME2, MEA1, MECOM, MED16, MED18, MED22, MED27, MELK, MEN1, MEPCE, METAP2, METTL1, METTL21A, MFAP2, MFSD11, MGST1, MICALL1, MICU1, MIEF2, MIF4GD, MINDY4, MIOX, MIPEP, MIS12, MIS18A, MKI67, MKNK2, MKS1, MLEC, MLF2, MLKL, MLLT1, MLST8, MLX, MLYCD, MMACHC, MMP1, MMP23B, MMS22L, MND1, MOCS1, MORN1, MORN3, MPDU1, MPHOSPH6, MPHOSPH8, MPV17, MRGPRF, MRM1, MRM3, MROH1, MRPL11, MRPL12, MRPL15, MRPL20, MRPL23, MRPL24, MRPL37, MRPL38, MRPL49, MRPS11, MRPS12, MRPS18A, MRPS7, MRTFA, MSI2, MSRB1, MSTO1, MT-ATP6, MT-CO1, MT-CO2, MT-ND5, MT1E, MT1M, MTA2, MTERF4, MTFP1, MTG1, MTHFD1, MTMR2, MUC4, MVB12A, MYBL1, MYBL2, MYBPH, MYEOV, MYL9, MYO5C, MYPOP, NAA10, NAA11, NABP2, NAGK, NAGLU, NAGPA, NAP1L4, NAPA, NASP, NAT10, NAXE, NCAPD3, NCAPG, NCDN, NCKIPSD, NCLN, NCOA1, NCOA5, NDC80, NDRG3, NDST2, NDUFA11, NDUFA13, NDUFA9, NDUFAF6, NDUFAF8, NDUFB10, NDUFB11, NDUFB7, NDUFB8, NECTIN1, NELFCD, NEMP2, NES, NETO2, NF2, NFKBIB, NFYC, NHERF1, NIF3L1, NKAPL, NKX6-3, NLE1, NME1, NME4, NME5, NME6, NMI, NMNAT1, NOC2L, NONO, NOSIP, NOVA2, NOXO1, NPRL3, NPTXR, NPW, NR1H2, NRBP1, NRF1, NRGN, NRM, NSD1, NSD2, NSD3, NSFL1C, NT5DC2, NT5DC3, NTF4, NTHL1, NTN5, NTSR1, NUBP2, NUDCD3, NUDT1, NUDT14, NUDT15, NUDT16L1, NUDT17, NUDT18, NUDT2, NUMA1, NUP188, NUP210, NUTF2, NXPE1, OAS3, OAZ2, ODAD3, ODC1, OGFOD3, OGG1, OIP5, OR2G2, OR51F1, OR51I2, OR5L2, OR7E24, OR8B8, ORAI1, ORAI3, ORC1, ORC3, ORC5, ORC6, OSCP1, OSM, OTUB1, OTUD6A, OVGP1, OVOL2, OXA1L, OXCT1, P4HB, PACSIN3, PAFAH2, PAGE2, PAGE2B, PARD6A, PARP1, PARVB, PASK, PATZ1, PBK, PCBD1, PCBD2, PCBP2, PCBP4, PCDH7, PCDHGA2, PCGF5, PCLAF, PCNA, PDE4DIP, PDK2, PDLIM1, PDLIM7, PDPK1, PDSS1, PDSS2, PDXP, PEA15, PEBP4, PEF1, PEG10, PES1, PEX26, PEX5, PFAS, PFKFB4, PFN1, PFN2, PGAM1, PGAM5, PGAP2, PGD, PGS1, PHACTR4, PHB1, PHF19, PHF23, PHKG1, PHKG2, PHTF2, PI4KB, PIERCE1, PIEZO2, PIGO, PIGQ, PIGU, PIGW, PIMREG, PIN1, PIN4, PIP4K2C, PITPNC1, PITX1, PKD2, PKIG, PKM, PKMYT1, PKN1, PLAC8, PLCB3, PLCH1, PLEKHA8, PLEKHG4, PLEKHJ1, PLEKHO1, PLIN2, PLK1, PLK5, PLLP, PLP2, PLSCR3, PMF1, PMM2, PNPLA4, POC1A, POGK, POGLUT1, POGLUT3, POLA2, POLD2, POLE2, POLR1G, POLR2E, POLR2F, POLR2J, POLR2J3, POLR3F, POLR3H, POLR3K, POP1, PPAN, PPFIA1, PPIA, PPIF, PPIP5K1, PPM1F, PPM1M, PPME1, PPP1CA, PPP1R14B, PPP2R1A, PPP4C, PPP5C, PPP6R1, PPT2, PRAP1, PRDM4, PRDX2, PRDX3, PREP, PRIM1, PRIM2, PRKAB1, PRKAR1B, PRKDC, PRMT1, PRMT2IP, PRMT5, PRMT6, PRMT7, PROSER3, PRPF31, PRPF8, PRPS1, PRR12, PRR22, PRR5, PRRC2A, PRRT3, PRSS3, PSKH1, PSMA7, PSMB2, PSMB6, PSMC1, PSMC3, PSMC3IP, PSMC4, PSMD1, PSMD13, PSMD2, PSMD3, PSME3, PSME4, PSMF1, PSRC1, PSTPIP1, PTBP1, PTCD2, PTDSS1, PTGDS, PTGES2, PTPA, PTPN14, PTPN9, PTPRS, PUDP, PUF60, PXMP2, PYCR1, PYCR2, PYCR3, PYGO2, QTRT1, R3HDM1, RAB36, RAB3D, RAB5C, RABL6, RAD1, RAD51, RAD51AP1, RAD51D, RAD54L, RALY, RAN, RANBP3, RANBP6, RAP1GDS1, RAPGEF1, RAVER1, RBBP9, RBFOX3, RBKS, RBL1, RBM14, RBM19, RBM23, RBM3, RBM34, RBM4, RBM44, RBMX, RCBTB2, RDM1, RECQL4, REEP6, RELL1, REPIN1, RETN, RFC2, RFC3, RFC5, RFPL1, RFT1, RHOA, RHOD, RHOG, RIBC1, RIBC2, RIC8A, RILP, RIMBP3, RMDN2, RMDN3, RMI1, RMI2, RMND5B, RNASE1, RNASEH1, RNASEH2A, RNASEH2B, RNASEH2C, RNF112, RNF121, RNF14, RNF150, RNF167, RNF170, RNF187, RNF208, RNF26, RNF40, RNF41, RNFT2, ROGDI, RPA2, RPA3, RPA4, RPP30, RPRML, RPS26, RPS6KA4, RPS6KA5, RPTOR, RRM1, RRM2, RRP1, RRP36, RRP7A, RSPH4A, RTEL1, RTL6, RUFY1, RUSC1, RUVBL1, RUVBL2, S100A3, S100A5, S100A7, S1PR4, SACK1D, SACK1F, SACK1H, SAMD1, SAMM50, SAPCD2, SARM1, SART3, SCAMP4, SCAND1, SCARA3, SDC1, SDF4, SDHAF2, SDHC, SDK1, SDSL, SEC14L2, SEC61A1, SEC62, SECISBP2, SELENOH, SELENOW, SENP3, SERINC2, SETD1B, SETD2, SETD6, SF3A3, SF3B3, SF3B4, SFPQ, SFXN2, SGK2, SGO1, SH2B1, SH3TC1, SHB, SHBG, SHC1, SHCBP1, SHISA5, SHKBP1, SHMT1, SIRPA, SIRT2, SIRT7, SIVA1, SKA1, SKA3, SKP1, SKP2, SLBP, SLC10A4, SLC13A2, SLC16A6, SLC1A5, SLC22A12, SLC25A11, SLC25A48, SLC25A6, SLC27A4, SLC29A1, SLC29A3, SLC2A9, SLC35A2, SLC35A4, SLC35B1, SLC35C1, SLC35D2, SLC35E2B, SLC35F6, SLC35G1, SLC38A12, SLC38A5, SLC39A1, SLC3A2, SLC43A2, SLC43A3, SLC44A2, SLC49A3, SLC4A2, SLC52A3, SLC68A1, SLC6A2, SLC6A9, SLC71A2, SLC7A6, SLC9B1, SLPI, SMAGP, SMARCB1, SMG5, SMG9, SMIM7, SMPD2, SMPD4, SMPDL3B, SMUG1, SMYD5, SNCB, SNCG, SNRNP25, SNRNP40, SNRPA, SNRPB, SNRPC, SNRPD1, SNX19, SNX31, SNX8, SOCS6, SP2, SPAG5, SPATA21, SPATA2L, SPC24, SPC25, SPDL1, SPECC1L, SPINDOC, SPR, SPRED2, SPRTN, SPTAN1, SPTBN1, SPTBN2, SPTLC1, SQSTM1, SRCAP, SRM, SRRM3, SRRT, SRSF2, SSC5D, ST3GAL4, ST6GALNAC5, ST7, STAG1, STAMBP, STIM1, STIMATE, STIP1, STMN3, STRADB, STRC, STUB1, SUFU, SUMF2, SUMO3, SUOX, SUPT16H, SUPT6H, SURF2, SUSD2, SUV39H1, SYK, SYNCRIP, SYNGR1, SYS1, SYT2, TACO1, TACSTD2, TADA2B, TAF9B, TAGLN, TAOK2, TARBP2, TAX1BP3, TBC1D22B, TBC1D3C, TBL1X, TBL3, TBX18, TBXAS1, TCF19, TCOF1, TCP1, TCP11L2, TCTA, TCTN2, TEAD4, TECR, TEDC2, TEFM, TES, TET2, TEX261, TFDP1, TGFB1, TGFBR3L, TGFBRAP1, TH, THAP11, THBS1, THEM4, THEM6, THOC6, THRAP3, THTPA, TICRR, TIGD5, TIMM10, TIMM13, TIMM21, TIMM22, TIMM44, TK1, TK2, TLCD1, TLCD3A, TLN1, TLR3, TM4SF19, TM9SF1, TMBIM4, TMCO4, TMEM120B, TMEM138, TMEM141, TMEM14B, TMEM150A, TMEM158, TMEM160, TMEM177, TMEM178A, TMEM18, TMEM185A, TMEM185B, TMEM198, TMEM201, TMEM203, TMEM218, TMEM222, TMEM230, TMEM234, TMEM245, TMEM248, TMEM50A, TMEM79, TMEM80, TMEM97, TMT1A, TMT1B, TMX2, TMX3, TNFRSF4, TNFRSF6B, TNFRSF8, TNIK, TNK1, TNS1, TNXB, TOE1, TOMM40, TOMM6, TONSL, TOP2A, TOP3B, TOPBP1, TOR1A, TOR2A, TP53, TP53BP2, TP53I3, TP53RK, TP73, TPD52L2, TPGS1, TPGS2, TPI1, TPM1, TPM3, TPRG1L, TPX2, TRA2A, TRAM2, TRAPPC1, TRAPPC3, TREX1, TRIM21, TRIM24, TRIM26, TRIM28, TRIM32, TRIM7, TRIP13, TRIP6, TRIR, TRMO, TRMU, TROAP, TRPM2, TRPV4, TSFM, TSPAN10, TSPAN17, TSR2, TSR3, TTC12, TTC36, TTI1, TTYH2, TTYH3, TUBA1A, TUBA1B, TUBA1C, TUBA3C, TUBA4A, TUBB, TUBB3, TUBG1, TUBGCP5, TWF2, TXN2, TXNDC9, TXNRD2, TYMS, U2AF2, UBA1, UBAP2L, UBE2I, UBE2J2, UBE2L6, UBE2M, UBE2Q1, UBE2V1, UBE3B, UBIAD1, UBL7, UBXN11, UCK1, UCKL1, UCP2, UHRF1, ULBP1, UMPS, UNK, UPK1A, UPP1, UQCR10, UQCRC1, URM1, UROS, USB1, USP5, UTP14A, VAC14, VAMP8, VPS25, VPS33A, VPS45, VPS4A, VPS52, VRK3, VSIG10, VTN, VWA1, WARS1, WASHC5, WBP11, WDR1, WDR73, WDR76, WDR77, WDR83OS, WNT4, WRAP53, WTAP, XPO5, XRCC3, XTBD1, YWHAE, YWHAQ, ZBED1, ZBTB24, ZBTB45, ZC2HC1C, ZDHHC12, ZDHHC16, ZDHHC18, ZDHHC24, ZDHHC8, ZFHX3, ZFP41, ZFTRAF1, ZKSCAN3, ZMAT5, ZMYND10, ZMYND19, ZNF112, ZNF134, ZNF136, ZNF157, ZNF174, ZNF202, ZNF207, ZNF227, ZNF232, ZNF239, ZNF254, ZNF296, ZNF316, ZNF324, ZNF324B, ZNF34, ZNF346, ZNF358, ZNF384, ZNF414, ZNF416, ZNF425, ZNF48, ZNF480, ZNF497, ZNF512, ZNF512B, ZNF530, ZNF544, ZNF572, ZNF576, ZNF580, ZNF581, ZNF595, ZNF596, ZNF609, ZNF619, ZNF629, ZNF655, ZNF687, ZNF689, ZNF691, ZNF695, ZNF714, ZNF76, ZNF777, ZNF827, ZNRF3, ZSCAN25, ZSCAN31, ZSCAN32, ZW10, ZWILCH, ZWINT, ZXDC, ZYX
Column: 41419_2020_2529_MOESM1_ESM.xlsx-Sheet1-Unnamed_5
Caption: mechanism underlying the biological role of TAGLN in CRC, we performed transcriptome analysis on HCT**1**  Supplementary table 1

Genes (153): ACTN4, ACVR1, ADORA3, AIF1, AR, BRD4, C3, C5, CAMP, CCL5, CCN2, CCN5, CD14, CD36, CD40LG, CDH1, CEBPA, CEBPB, CNOT6, CNOT6L, COL18A1, CPXM1, CSF1, CSF2, CTR9, DCLK1, DDR2, DEF6, DNAJB6, DNMT3B, EIF3E, EOMES, EPAS1, ERBB3, ERG, ETS1, ETV1, ETV5, EZH2, F2, F2R, F7, FAS, FBN1, FHIT, FOS, FOSL1, FOXP1, GLI1, HDAC6, HIF1A, HSPA9, IGFBP2, IKBKB, IKZF3, IL10, IL17A, IL18, IL1A, IL1B, IL4, IL6, INS, ITGAV, ITGB3, JAG2, JUN, KDM1A, KDM3A, LGALS1, LGALS3, LLGL2, MACROH2A1, MAFB, MIA, MMP1, MRTFA, MRTFB, MUC4, MYB, NET1, NSUN6, OCLN, OGA, OSM, PGR, PIN1, POSTN, POU2F2, POU5F1, PPID, PRKCD, PRKCE, PSMD4, PTAFR, PTPN3, RAF1, RARA, RELA, REST, RLIM, RNASE1, RNASE2, RNF31, ROR1, S100A6, SCUBE3, SELPLG, SIN3A, SMAD1, SMAD2, SMAD3, SMARCA4, SMARCD3, SNAI1, SNAI2, SNCA, SP1, SPDEF, SPI1, SPZ1, SRA1, STAT1, STAT3, TAB1, TBXT, TEAD1, TEAD2, TEAD3, TEAD4, TENM1, TFRC, TGFB1, TGFB2, TGFBR2, TGM2, TLR3, TMPO, TNF, TNFSF14, TP53, TREM1, TSLP, TWIST1, TWIST2, VEGFA, VIPAS39, WNT5A, WNT7A, WWC1, YOD1, ZBTB48, ZNF217
Column: 41419_2020_2529_MOESM4_ESM.xlsx-Sheet0-Supplementary_table_4_Upstream_regulator_analysis_on_TAGLNhigh_vs_TAGLNlow_COAD
Caption: TAGLNhigh and TAGLNlow groups highlighted remarkable activation of a number of mechanistic networks, including SMARCA**4**  Supplementary table 4

Paper: PMC7214449 (part 2 of 2)
